Paper: PMC11387190
Gene lists read by software from the paper's tables and supplementary files (Rummagene). Names were converted to human gene symbols, whatever the organism studied; row order is not kept.

Column: 41588_2024_1868_MOESM3_ESM.xlsx-rare_cojo_origin_copy-Gene
Genes (20): ABCA3, HHIP, ADAMTS17, NBPF3, TET3, PMAIP1, ZFAT, CNPY2, CRISPLD2, STIP1, FGD4, ADAMTS10, COL11A2, LRRC58, CLEC3A, IQCJ-SCHIP1, PIEZO1, HTRA1, ASPSCR1, SCYL1

Column: 41588_2024_1868_MOESM4_ESM.csv--Gene
Genes (1561): TNC, WNT9A, KCNK3, CDK11B, CDK17, CHSY1, DOCK9, KCTD5, GGACT, LEO1, EIF4B, ZNF443, COPG1, TMEM236, ZNF518B, SH3YL1, NKAIN2, DCPS, FTO, HNRNPD, MYT1, SSH2, APC, NFIC, C20orf203, BCLAF1, PSTPIP1, KIAA0319, LRWD1, ARSJ, TENT2, GLI2, KIZ, ARHGEF26, MECOM, GHR, ZNF646, DACH1, NEK10, TBC1D14, AIG1, SRRT, PLCD3, SCARA3, PRKCA, TANC2, DTL, RPL13, DENND2A, PCDH7, PTHLH, SIK2, PLEKHG1, NCKIPSD, ONECUT1, SLC35D2, CPE, CLCN6, KCNH3, PLEKHM3, C3orf70, DPYD, MYO1E, GRK5, ANAPC10, MACROD2, FAM120A, ARID5B, YES1, PSD2, CBX5, DYM, ATP12A, ARHGAP26, TTBK2, ZNF98, ST7L, THOC3, HS6ST3, COL6A2, ELL, DNA2, GHSR, LYZL4, CCDC171, GOLGA3, SKOR2, MED31, CPS1, DOP1A, KDM2A, ECE2, PCDH9, GCKR, MGAT1, BDNF, BCL9, SKAP1, AK5, MAPKBP1, DAB2, RGS12, EXOSC9, SYN3, DESI1, RAD51B, XKR6, CEP192, PPP1R1C, RIMKLB, NSD2, FADS1, THSD4, ITGB3, ANXA4, PPP1CB, KDM2B, E2F7, SKI, ZNF483, ZNF598, RORA, CYP26B1, ACTN4, TPCN2, ZNF345, GASK1A, SATB2, SMAD3, PRKG1, RGS17, SERPINF1, TMEM184A, S1PR2, COL11A1, SYMPK, UNC79, MAPRE1, GUSB, GGPS1, MFAP2, MAMSTR, PAX2, FLNB, STXBP5, MKLN1, TRPC4, GLIS1, SPRYD3, KDM7A, CACNA2D3, SCN2A, ETNK2, MTMR10, PLCE1, HMGN2, PABPC4, CSNK1G3, EFEMP1, ACAN, EMC3, EDEM3, TERT, SNX13, USP36, SHTN1, LRBA, NRXN3, MAML3, ASXL3, ZAR1, NTNG1, DBF4B, CYP19A1, CELF1, PAFAH1B2, CYP11B2, WHRN, MAP2K2, ZBTB7B, MNAT1, AK3, ANK3, BNIP3, BBC3, TEX29, VWA1, FBN1, VPS11, RBL2, TIMP2, UBL7, GNA11, CREB3L2, LUZP2, C4orf51, PDGFC, TSLIG3A, DKK3, RASA2, CPNE4, MYADML2, ZNF608, KCNQ1, INO80, OSTN, SLC24A3, RASIP1, NUCLEOLIN, RARB, GOLGA2, GPR61, SNX16, WDR73, SMIM23, EPDR1, NUB1, NR4A2, DCAF4, OLA1, ZCCHC8, COLEC10, RREB1, IARS1, PDIA2, GUCY1A1, ZHX3, CTSW, CCDC50, MSL2, CSMD1, LTBP4, PDE3B, HEMK2, HM13, STC2, IKZF2, TGFB3, PRKAG2, POM121C, CSGALNACT1, PKP4, GNB2, ARSB, IGF2BP2, CPAMD8, PGR, CABCOCO1, ODF2L, SLC12A9, ADGRB2, NPAS3, GATA5, PDE1C, CFDP1, TCEA2, HAPLN4, PDE1A, KIAA0040, SRBD1, ANTXR1, PCBP2, RAB27B, GATA2, BCL6, PRDM11, THADA, SLC26A7, BCL2L13, WT1, MEIOB, GPBAR1, PIK3C3, AXIN2, PLEKHA5, FAM13A, ZC3H4, PXMP4, SPSB3, PRPH2, CPEB4, LIMA1, ASPSCR1, ZRANB3, CALCOCO2, STAG1, UHRF1, MAP2K6, MAP2, ATF1, MEX3A, PIP4K2A, MARK3, BCAR3, LILRB5, DNMT3A, MAPT, TRAPPC9, TRIOBP, POLG2, NACA, HNF4G, KCTD19, WNK1, TLE3, LSP1, TLE1, ANKFN1, FIBIN, TCF7L1, ARHGEF40, RALGAPA1, SLC6A13, MAPKAP1, MYBPC3, HSPG2, OPRL1, FOXO3, TRPC4AP, UGGT1, LRP10, FHOD3, THSD7B, PLEKHA6, MLST8, ASXL2, STK24, ANO1, KIF1A, RERE, PDE5A, ROBO2, SYT16, CACNA1D, UBE2L6, PITX1, ERAP1, LDLR, COL24A1, PLOD2, SLC16A9, GPR139, SIPA1, ACOX3, CCDC197, SLC44A2, ZFHX3, DPH6, PTPRF, GHRHR, UBR1, NOX4, GTF2B, HOXC4, CASTOR2, ARHGEF12, GPR20, SERPINA1, PTPRM, SERPINE2, IQGAP1, MED13L, TTLL5, PNRC1, REST, HTR1F, AMOTL2, CADM2, CXXC5, CUL3, MICAL3, UVSSA, HAPLN3, TET3, GYG1, BNIP1, NPR3, KLHL27, SPMIP2, NR2E3, ZC3HC1, CHDH, CCDC186, STN1, C6orf58, TACC3, ANXA2, PDLIM4, RAB21, GIPR, NCOR1, ZFAND2A, BCAS1, ABCG2, ARHGAP42, INPP4A, RHBDD1, CALCR, SERPINH1, INSM1, ZNF652, SAMHD1, ATXN10, NFATC1, ZKSCAN5, ZBTB26, UQCC6, POM121, GEM, TAS1R3, MAP2K5, CD2AP, PMAIP1, JAG1, TNPO1, ZNF318, REXO1, WDR5, PLCD4, ARL14EP, TIGAR, SLC1A3, CELSR2, ABHD17C, PDE3A, TRAM2, GLIS2, CDC16, MGRN1, WNT3, TCHP, PAN2, E4F1, NEDD4L, PDE4B, PGPEP1L, SP3, SH3BGRL2, LTBP2, SH3PXD2A, DDAH1, ASH1L, NRXN1, EIF2B3, ACOXL, ELP6, FER, NREP, MAPK4, FAIM2, ID4, NSF, LNX1, PBRM1, PLCB3, SMOC1, MVK, XPO6, LTBP1, BMAL1, XKR7, SYT1, TBC1D24, PITPNM2, OPRM1, C8orf44-SGK3, UBE2D3, XPO7, TGFB2, UNC5C, SCN4A, PTCH1, FGFR3, TTC28, UBE3D, SMOC2, KCNAB1, NMB, BAIAP2, DYNC1I2, SNED1, FOXP1, PLCXD3, MORC3, FOXK2, BCAS3, TEX10, ECRG4, COL1A2, BCL2, COL6A1, COL2A1, GATA4, VPS8, TMOD3, RNF103-CHMP3, HDAC7, ATF7IP, PPL, ACBD4, HERC1, CEP128, PDE8A, MRPL35, LMTK1, MBNL1, GLI3, PARN, NADK, SSBP3, CLEC3A, AP3B1, STOML1, GTF2E1, NFATC2, ANAPC7, ARPP21, CCND1, PTPN21, DGKB, DUSP1, PDE10A, TET1, PKD1, TSEN15, SORBS2, ILRUN, RBMS3, TNS1, ANP32B, NR1H3, FOXP2, AKR1C1, PAPLN, TBX15, LMF1, FLI1, WDR7, AGBL4, GRB10, NHEJ1, AKT3, ERC2, ADAMTSL4, ZNF512, CALN1, COL14A1, METTL8, PRPF3, ANPEP, NHSL3, RFC1, SETD5, ERBB3, RBBP6, KMT2A, PRR11, PTPN14, RGL3, BZW2, PHC1, UBE2D2, PPP4R2, MARK2, EXT1, KLF16, PLEKHA7, BPTF, GLT8D2, GSG1, ENPP2, PDE4DIP, TBCD, RTN4, ADAP2, TLN2, MYMK, CLTB, BRD1, CCND2, MACO1, ETV5, MEP1B, PIEZO2, TULP4, LRP1, TOGARAM1, SORCS3, VPS13C, WNT7B, CPEB1, PROSER3, FIGN, CDC123, KDM4B, MAP2K1, ULK4, SSBP2, PAQR5, TAFA5, NPPC, EXO1, CHD6, SEMA4C, METTL3, C10orf71, SPHKAP, DNAJC5, LRCH1, HACD2, IER2, WDR81, CAMKMT, BOC, NCOR2, ADO, ARID2, PDE6A, UNCX, PRDM16, ADAMTS19, ZZEF1, BAG3, HIVEP2, JMJD1C, ZBTB4, EML4, C2, TRPS1, HIC1, IGFBP3, PDPN, PAX9, ESR1, COL11A2, MLLT10, EBF2, APOE, CENPO, BRINP3, FLT3, TP63, JHY, PLEKHM2, MAGI2, CABLES1, ENKUR, SPG7, CRTAC1, ARHGEF17, ADAMTSL3, XRCC1, ANAPC5, PPARA, SYT3, SMARCA4, SOX5, ZNF484, NATD1, MCF2L, ITGB5, MEI4, DSE, SUFU, BACE2, CPN2, MGST3, AOPEP, RABGAP1L, ANAPC4, CDC14B, CREB5, MXD3, TENT5A, TLK1, C16orf96, PGP, SGIP1, SETD1A, EEF1A2, TC2N, FIBCD1, SEC16A, ARL15, SHPRH, KCNS1, ZFYVE1, ABHD15, CENPW, RNF169, LCORL, TNRC18, MSI2, ELP1, ZCCHC24, ACADL, KCNJ12, IGFBP4, RRAS, WIPF2, NEURL4, PLS1, SAXO1, SERPINI1, GPR19, LEPR, AGT, SPON1, SBF2, ATG7, PITRM1, KANK1, UBXN7, RFT1, MEAF6, EPB41L2, SLC2A2, NFU1, WWOX, SF3A2, ADAMTS5, STX1A, DIPK1B, TNRC6B, SYNE1, VDR, ADAMTS6, CSNK1G2, ZNF462, PLPPR1, DENND2B, MLLT1, DNM3, FAF1, EFEMP2, ZDHHC5, SUCLG2, RAB3D, EIF2AK4, ANKRD11, ERBB4, COL21A1, N4BP2L2, BNC2, PAM, SNAI1, AXIN1, FOXM1, VAMP5, BMP6, LLGL1, GNAT2, FRZB, STK35, UTP4, COL9A2, UNKL, ZNF628, FNDC3B, DPP3, CDK6, SCUBE1, LPP, HMGXB4, PHF13, LRRC10B, SLC4A10, BNIPL, B4GALNT3, DLG5, GTF3A, FGD5, SNAP91, NRG1, OSGIN2, MUSK, CCDC17, QRICH1, TCF7L2, POU6F1, SRGAP1, PGBD2, GFPT2, GSDME, ZNF710, PCNX1, WDR75, RTN4RL1, PLEKHA1, CFHR4, SLC39A8, GOLIM4, ATAT1, DGKH, INPP5A, PFAS, HR, PREX1, PKD1L3, CLEC11A, MYPN, TBR1, KIF6, WNT5A, PRKCE, PCSK6, ZFHX4, ADAMTSL1, SLC68A1, BRWD1, GPN3, DTNB, SOCS2, EBF1, RAB11FIP4, KIAA1958, PCGF5, MRPL42, TMEM106B, ZNF423, ITPKB, TXN, NEURL1, UQCC1, SNAP47, CAMTA1, WWC2, GLI4, MANBAL, CLVS1, ENPEP, IL11, ADAMTS17, IP6K1, PARP12, TBL1X, HIVEP1, SAMD4A, GLCCI1, TSPAN9, KCNMA1, SCAI, SLC25A37, IGLON5, ZNF831, ANKRD24, WNT2B, KIF9, FAM234B, DDB2, WDR26, LRRC36, CTDSPL, HHIP, ARVCF, SMG6, PTH1R, ASTN2, SLC20A2, EXOC6B, MYBL2, PHTF2, UPF2, SCMH1, SCYL1, MPPED2, SLC8A1, CSK, FARP2, NUP205, CPED1, SF3A3, ASAP1, PDCL2, LOXL4, BCKDHB, ERN1, HBEGF, FBN2, PARD3, KIF2C, CRIM1, RAF1, ATAD5, RAP1B, LINGO2, NUDC, PKD2L1, ADGRB3, DOT1L, ARHGAP33, IGF2BP1, ITPR3, CFAP299, FRY, MACF1, CCND3, MAPK12, GPATCH2, MAFF, SLC8A3, ERG, CMIP, TPX2, PLAG1, SLC38A1, EDNRA, PKHD1, CUBN, ANKRD28, SLCO1B1, CROCC2, KCNJ16, BCL11B, LIG1, ZRANB1, ELN, CNOT4, PHC2, NLGN1, SYT14, CPZ, PPP1R21, SREBF1, STIP1, ST3GAL4, MITF, SUGCT, SIGLEC14, BAHCC1, REEP1, SVEP1, DRC2, CD151, PCDHB14, NUDT6, PDE4D, PPP1R3B, ANKS3, ZMIZ1, SPATA17, CHAF1B, PPP2R5E, PRKN, NACAD, ZBTB7A, SLC35F1, SREBF2, AKNA, CAPZA1, CTIF, NOTCH4, ZNF536, CCHCR1, PDXDC1, SUPT3H, KANK2, AFAP1L2, SH2B3, PRRC2C, FHIP1A, BLVRB, EVI5, ZNRF3, SMARCA5, SFMBT1, SLC16A5, TP53, HNRNPLL, DARS1, EML1, HMGA2, B3GNT8, SLC9A4, ADAR, LARS2, RBL1, ZBTB35, POU6F2, ALPK1, PPARG, HLA-DQB1, LOXL1, SFMBT2, ARF3, SETD9, VPS13B, MGMT, DPYSL2, SUSD5, LHFPL2, PTPN9, CFAP61, OPCML, CAMK1D, HP1BP3, MEGF11, YWHAB, GH1, PDE2A, PAPPA, TPM2, DIS3L, EIF4E2, CAPZB, VTI1A, PRRC2A, ADAMTS10, CACNA1H, IL11RA, CLPTM1, PXK, PALLD, SHROOM3, CNBD2, PRR16, PDZRN4, ZSWIM3, COL15A1, SYNGR2, SEC23IP, ADAMTS2, MRC2, UBE2E3, CRADD, SENP2, DCAF1, MIX23, TMEM255B, NCK1, XPO4, MEF2D, MYO1F, BRD3, CLNS1A, ZNF521, XXYLT1, SYNE2, PM20D2, DAB2IP, NCAPH, CRISPLD2, SLC14A2, ARRDC2, SMAD6, METTL1, YEATS2, NTM, ITPK1, TRPM3, CYP20A1, FAM222B, COL4A1, SP140L, RBBP8NL, TBC1D19, HCN4, ADAMTS3, IHH, MAP6D1, EPB41L4A, ADAM12, MADD, KMT2B, RAD23A, SLIT3, DLK1, UBE3B, UBE2O, C1GALT1, SZT2, ROR2, ADGRG6, NXPH4, QSOX2, ST3GAL2, IGF2BP3, MTMR11, ANKS1A, INSR, ADAMTS7, MTAP, NT5C2, ERGIC2, HOMEZ, NUCKS1, GNAS, ARHGAP24, KBTBD2, HIVEP3, MPHOSPH6, ITGB8, PPIL6, NMT1, TOM1, E2F1, SMAD9, CCDC148, POU1F1, CKB, MLXIPL, ABO, COG4, LRRC58, L3MBTL3, SLC38A4, CARM1, GDF5, UNC13D, FOXD2, RALYL, MEI1, TUT4, HAPSTR1, PHACTR1, ZNF799, ODAD2, ADK, LAMC1, EYA4, SLCO3A1, BICC1, DYSF, ETV6, KCNQ5, CADM1, ARHGAP15, KCNJ2, KCNJ15, SOS2, GIMAP7, SDCCAG8, EMC9, FBXL17, CASZ1, CACNB2, IGF2R, TMEM259, GPN2, AGAP1, KCND3, RPTOR, ZC3H11A, ZCCHC7, AFAP1, PDILT, NDRG1, CRTC1, BOK, PRRX1, BCL7C, DAAM2, NOSTRIN, TBX2, TNS3, SMG7, GOLPH3, TCF4, SPATA18, GNS, NUDT21, FES, TOX, PTK2B, DBH, SHISA4, ZBTB7C, TRIM23, CATSPERB, PGPEP1, PRKAR1B, RYK, DDX20, GATAD2A, ALG9, CEP120, ARHGAP25, MGA, HHLA2, PRUNE1, SLX4IP, HS6ST1, MAD1L1, RABGAP1, CCDC152, DDX27, CRK, GLIS3, INTS7, DYNC2H1, BEND6, SLC39A14, GOSR2, LEF1, MYO9A, PPARD, RIC8B, SLC1A7, SLC38A9, UBE2Q1, DPEP1, GNB1, EVL, ITIH4, DUSP16, DPF3, RAVER2, SPTBN1, TRA2B, ATP2B1, PTPRD, STRN, LRFN2, GOPC, HSPA4, POC5, ARHGAP32, SOCS3, DIS3L2, DPYSL4, ADARB1, CEP63, ARAP3, CBFA2T2, PSMA1, GMDS, SOCS5, RANBP17, MICOS10-NBL1, DNM1, MLXIP, PTP4A2, NR5A2, ZNF585A, ARMC9, PHF21A, SOX6, DLG2, P4HA2, VGLL4, IFT38, SGCZ, ANKRD6, LINGO1, NR3C2, DMGDH, CYTH1, ZNF638, POP4, NDUFS3, RB1, AKR1C2, IDUA, TTC3, IL16, MATN3, SOX11, CADPS, CELA3B, RC3H2, CDC20B, CHD8, EIF2AK3, P3H2, ABCB6, BCL2L11, C5, GIGYF2, KIF7, FBXW8, CCDC91, NBEA, ADH1B, SWAP70, DIAPH1, MYH6, IFI30, SSPN, CDKAL1, RALGPS1, IFT56, PIP4K2B, ABCA3, RMND1, DNAJB4, MROH1, DIPK1A, MINDY2, PURG, TNRC6A, NAALAD2, KIAA1614, CACNA1C, MERTK, GLTP, OTUD4, CDC42BPA, SERGEF, PRTFDC1, PALM2AKAP2, ABCB4, MGAT3, BMPR2, MIER1, SMARCD1, SEPTIN9, ABCA6, SIK3, SLC38A2, MTOR, FAM111A, LUZP1, ZNF827, NMU, ARHGEF3, MYH11, SLCO6A1, ZNF697, NFATC4, LRRK1, LHPP, IGF1R, UGT2B7, TLCD3B, PGS1, PATJ, GNG7, RSRC1, SIRAL1, ADCY9, MYO9B, EZH1, MAP1B, CCDC6, ADISSP, PPP2R2D, MAD2L1BP, MAT1A, DSCAM, DNMT1, VARS1, NOS3, ORC4, OBSCN, ROBO1, PPP5C, DLG4, TTLL12, WASHC3, SNRNP70, LMNA, HDAC9, XPO1, VIT, PELI2, DLC1, ZNF471, ZBTB38, ANKS1B, NFAT5, FHL2, C14orf39, COL4A2, JPH2, PLXND1, ATAD2B, AGRN, SPATA19, TTC7A, ZHX2, RPE, PACSIN2, TRAF3, DMAC2, ATP1B2, AUTS2, RAB2B, CHPT1, IHO1, EFR3B, COL27A1, UBE4B, KLHL29, SKP2, FOXN2, MRAS, SFRP1, KCNK5, CDH22, FUBP3, TRIM66, PML, AKAP13, ZNF143, OGFR, CTNNB1, ARSG, FAM162A, HMGA1, PTPRU, ITGA2B, TFCP2L1, NGF, C12orf42, CRLF3, SETBP1, MYBL1, NFKBIA, GNG12, HGFAC, DCBLD1, JAKMIP3, SEMA3C, SYNPO2L, LMAN1L, EXD3, SLC16A1, VIL1, ABCC1, KIF1B, CDC42EP3, SPPL3, SLAIN2, TNS2, H2BC18, SLC2A4, TRIM54, FGD4, PWP1, PIK3R1, STOX1, GORASP2, COLEC12, GRB2, SNX11, NCAM1, EXD1, COLGALT2, COPZ2, RRBP1, WNT4, PLCL1, TBX3, MFSD2B, NSD1, TBX18, BMP2, RSU1, POLE3, SLC4A7, KCNH2, CDH13, BIRC6, FAM193A, LIN28A, MMP14, NOP14, GRM5, HOXD3, MAST3, LOXL2, BRIP1, WDR82, PTPRG, GSK3A, DCC, ZSCAN31, SLC7A1, TGFBR1, SEMA6D, SEC22A, ARL8A, ADCY4, WWP2, PTPRJ, MAST4, SMARCD3, PTPRN, PEPD, MZT1, EFCAB5, ZBTB14, GPD2, RBPMS, LATS2, ATXN2, PIEZO1, KMT5A, BBX, WDR35, LMX1B, LPAR1, IRAG1, PRR12, INPP4B, PRDM6, ATXN1, USP10, CERS5, TEX14, MAPK1, PPIF, CDS2, ZNF618, SPECC1, KNTC1, PAPPA2, MAX, GSDMC, MSRB3, BAIAP3, PXDN, GNAO1, GALNT16, TGFBR3, TRAK2, CIAO3, JAZF1, DISP1, USP34, PCDH18, KCTD15, FGFR4, C1orf21, PCSK5, ZBTB20, ZNF485, REEP3, SCAF11, TGFBRAP1, ADGRV1, CSMD2, DOK7, ADRB1, RASSF8, ZFAT, MAP4, RBMS1, RBKS, DCAF7, ATAD2, TRPM7, UBASH3B, TTC13, CEP68, SLC22A3, ADARB2, SPAAR, EPB41L4B, MAS1, DNAAF9, CYTL1, GRID1, PPP3R1, RELN, JARID2, PLEC, ZMYM2, FGF18, PTPN13, NHERF2
